Paper: PMC8760265
Gene lists read by software from the paper's tables and supplementary files (Rummagene). Names were converted to human gene symbols, whatever the organism studied; row order is not kept.

Column: 41467_2021_27944_MOESM4_ESM.xlsx-HIF-Dependent-Hypoxia-upregulat-HIF-dependent_hypoxia-induced_genes_1307_genes
Caption: TRIM28 and DNA-PK in HIF target gene transcription, we performed RNA sequencing (RNA-seq) in SUM**1**  Supplementary Dataset 1
Genes (1717): AAR2, AARS1, ABCA1, ABCA5, ABCA7, ABCB1, ABCB6, ABCF1, ABCG2, ABHD2, ABHD5, ABLIM2, ACADS, ACADVL, ACAP1, ACOD1, ACOT11, ACOX2, ACP3, ACP5, ACTN2, ACTR3C, ACVR1C, ADAM12, ADAM8, ADAMTS15, ADAMTS2, ADAMTSL4, ADAP1, ADAT1, ADAT2, ADCK1, ADCYAP1R1, ADD3, ADGRA1, ADGRA2, ADGRF1, ADGRG4, ADGRV1, ADHFE1, ADM, ADO, ADSS1, AEBP1, AFAP1L1, AFP, AGAP2, AGO2, AGT, AGXT, AHNAK, AHRR, AIF1L, AIM2, AJAP1, AJM1, AKR1C2, ALCAM, ALDH1A1, ALDH1B1, ALDH8A1, ALDOA, ALDOC, ALG3, ALKBH2, ALKBH6, ALPP, AMER1, AMIGO2, AMMECR1, AMOTL2, AMPD3, ANAPC13, ANAPC7, ANG, ANGPT1, ANGPTL4, ANGPTL6, ANKRA2, ANKRD13B, ANKRD18A, ANKRD37, ANKRD40, ANKRD54, ANKZF1, ANPEP, ANTKMT, ANXA2, AOPEP, AP1B1, AP1G2, AP1S3, AP5B1, AP5M1, AP5S1, APAF1, APBB3, APEX2, APH1B, APLN, APLP1, ARAP2, ARC, AREG, ARHGAP45, ARHGAP9, ARHGDIA, ARHGEF25, ARHGEF37, ARHGEF4, ARHGEF6, ARID3A, ARID5A, ARK2C, ARMCX4, ARPP19, ARRDC2, ARRDC3, ARTN, ASF1A, ASL, ASTE1, ATF3, ATF7IP2, ATG101, ATG4A, ATOH8, ATP13A3, ATP2B3, ATP6V1C2, ATP8B3, ATRNL1, AVIL, B3GALNT1, B3GALT1, B3GALT4, B3GALT6, B3GNT2, B3GNT4, B4GALT2, B9D2, BAG2, BAIAP3, BAK1, BARX2, BBS2, BCAR1, BCKDK, BCL2L12, BCL6, BCL9, BDNF, BEAN1, BEST1, BEST3, BEX1, BHLHE40, BHLHE41, BICD2, BIK, BIRC7, BLACAT1, BLTP3A, BMP2, BMPR1B, BNIP1, BNIP3, BNIP3L, BOK, BOP1, BORCS5, BPGM, BRSK2, BTF3L4, BTG3, BUD13, BYSL, C10orf90, C11orf96, C1QL1, C1QL4, C1QTNF1, C1QTNF6, C1R, C1S, C1orf216, C2CD2L, C2CD3, C2CD4C, C3orf18, C4A, C4B, C5AR1, C5AR2, C6orf136, C8orf58, CA12, CA2, CA9, CABLES1, CACNA1B, CACNA1G, CACNG7, CACNG8, CAD, CALHM2, CALHM3, CAMK1D, CAPG, CARD14, CARHSP1, CARNS1, CASKIN1, CASKIN2, CASP14, CAV1, CAVIN3, CBX6, CC2D2A, CCAR2, CCDC102A, CCDC116, CCDC169, CCDC33, CCDC71, CCDC97, CCL24, CCL5, CCM2L, CCN3, CCNA1, CCNC, CCND1, CCNG2, CCNYL1, CCR10, CCSAP, CD22, CD3D, CD55, CD59, CDA, CDC37L1, CDH10, CDH18, CDH3, CDH6, CDK15, CDK5R1, CDK5R2, CDKN1C, CDR2, CDRT4, CEACAM1, CECR2, CENPB, CENPX, CEP112, CEP78, CERS1, CFAP96, CFB, CFD, CGRRF1, CH25H, CHAC1, CHD7, CHI3L2, CHMP2B, CHMP6, CHRM4, CHRNA9, CHST1, CHST15, CHST6, CHSY3, CIB2, CIC, CIMAP1B, CITED2, CITED4, CKB, CLCA2, CLCN5, CLCNKA, CLDN7, CLEC17A, CLEC1A, CLEC2B, CLIC2, CLIC3, CLK1, CLK4, CLN3, CLPB, CMIP, CMTM6, CNDP2, CNFN, CNKSR1, CNN3, CNOT8, CNRIP1, CNTNAP1, COA7, COBLL1, COL11A1, COL27A1, COL9A3, COLEC12, COMMD5, COQ3, COQ8B, COTL1, COX6B2, COXFA4L2, CP, CPLX1, CPNE5, CPPED1, CPT1C, CPXM1, CPZ, CRABP2, CRACR2B, CRAT, CRB2, CREM, CRISPLD1, CRLF1, CRLF2, CRMP1, CROT, CRYBG3, CSF1R, CSMD1, CSPG4, CSTF2T, CTBS, CTH, CTPS1, CTSC, CTSF, CTSK, CTSO, CUL4B, CXCL1, CYB5D2, CYB5R2, CYB5R4, CYB5R5, CYP19A1, CYP1A1, CYP21A2, CYP24A1, CYP27B1, CYP27C1, CYP2U1, CYP46A1, CYRIB, CYTH4, CYTIP, DCAF4, DCLK2, DCTN5, DCUN1D1, DCXR, DDIT4, DDR1, DDX41, DDX5, DDX60, DENND4C, DENND5B, DEPP1, DEXI, DFFB, DHDDS, DHX40, DHX58, DIPK2A, DKK1, DLG4, DLL1, DMBX1, DMRT1, DMTF1, DMTN, DNAH2, DNAJB11, DNAJC10, DNAJC12, DNAJC22, DOCK10, DOCK7, DOCK8, DOK3, DOK4, DOK5, DOK7, DOLK, DOLPP1, DONSON, DPF3, DPH3, DPH5, DPP4, DPT, DPYSL2, DRC9, DTNA, DTX3, DTX4, DUOX2, DUOXA2, DUSP9, DYNC1LI1, DYNC2I1, DYSF, E2F5, EBI3, EDEM3, EDNRB, EEF1AKMT3, EEF1E1, EEF2KMT, EFEMP1, EFNA1, EFNA2, EFNA3, EFNB3, EFR3A, EGFR, EGLN1, EGLN3, EGR1, EGR3, EIF1B, EIF2B2, EIF3J, EIF5, EIF5A2, EIF6, ELANE, ELAVL2, ELL2, ELMO2, ELOVL4, EML5, ENDOD1, ENO1, ENO3, ENTPD2, ENTPD7, ENTPD8, EPO, EPOR, EPS8, ERCC2, EREG, ERG, ERO1A, ERRFI1, EVL, EXOC3L1, EXOC3L4, EXOSC1, EXOSC4, EXPH5, EXTL2, EXTL3, EYA1, EYA4, F10, F11R, F8, FAAH, FAAP100, FABP3, FAH, FAIM2, FAM13A, FAM149A, FAM162A, FAM167A, FAM167B, FAM168B, FAM193B, FAM219A, FAM241B, FAM3A, FAM43A, FAM76A, FAM86B1, FAM86B2, FAM91A1, FAM9A, FAM9B, FARS2, FBRSL1, FBXL16, FBXL22, FBXL6, FBXL8, FBXO2, FBXO30, FBXO39, FCGR2A, FCGR2B, FCRLA, FCRLB, FDCSP, FEM1A, FEM1C, FGD5, FGFBP2, FGFR3, FIBCD1, FICD, FITM2, FJX1, FLRT1, FLT4, FNBP1, FNDC11, FNDC4, FOS, FOSL2, FOXA2, FOXC1, FOXC2, FOXK2, FOXN3, FOXO1, FOXO6, FOXQ1, FPGS, FRAT2, FSIP2, FTSJ3, GABRE, GAL3ST2, GAL3ST4, GALNT16, GALNT7, GAREM1, GARIN1A, GAS1, GAS2L2, GATA3, GBE1, GBP4, GCAT, GCHFR, GCOM1, GDA, GDAP1, GDF11, GDF15, GDPD5, GDPGP1, GET4, GFER, GFI1, GFOD2, GFUS, GHR, GHRHR, GIPC1, GJA3, GJB2, GK, GLIS1, GLRA3, GLRX, GM2A, GMPPB, GNA15, GNB1L, GNG12, GNRH1, GOLGA7B, GORASP2, GOT1, GPAM, GPAT3, GPC6, GPD1L, GPER1, GPI, GPM6B, GPR146, GPR153, GPR162, GPR3, GPR85, GPRC5C, GPS1, GPSM3, GRB10, GRIN2D, GRN, GSDMC, GSKIP, GTF2F2, GTF2IRD2B, GULP1, GYS1, GZF1, H2AC11, H2BC21, H2BC26, H2BC4, H2BC5, H2BC6, H3C10, H4C9, HACD2, HARBI1, HAS2, HAS3, HAUS6, HBA1, HBP1, HCAR2, HCAR3, HCK, HCN2, HEATR9, HECW1, HERC3, HERC5, HERC6, HES6, HGH1, HHIPL2, HID1, HILPDA, HK2, HKDC1, HLF, HMGN5, HMOX2, HOXA1, HOXA13, HOXB3, HOXB4, HOXB9, HOXC13, HPN, HPS3, HR, HRH2, HS3ST1, HS6ST3, HSBP1L1, HSD17B1, HSD17B10, HSD3B7, HSF2, HSPA1A, HSPA4L, HSPB1, HTR3A, HTR7, HYAL1, HYKK, HYOU1, ICA1L, ICAM1, ICAM4, ICAM5, ICMT, ID1, ID2, ID3, IDS, IDUA, IFFO1, IFI44, IFIT1, IFIT2, IFIT3, IFITM1, IFITM2, IFNE, IFNL1, IFRD2, IFT81, IGFBP3, IGFBP4, IGFBP6, IGIP, IL16, IL17RD, IL17RE, IL1B, IL24, IL2RG, IL31RA, IL4I1, IMPA1, IMPACT, INHA, INSIG1, INSIG2, IP6K3, IPMK, IPO13, IQGAP3, IQSEC2, IQSEC3, IRAK1BP1, IRF9, IRX1, ISG15, ISG20, ISL2, ISM1, ISM2, ISYNA1, ITGAX, ITGB2, ITIH4, ITPA, ITPK1, IWS1, IZUMO4, JAGN1, JDP2, JPH1, KAT14, KAT6B, KBTBD8, KCNE4, KCNG1, KCNJ15, KCNJ2, KCNK15, KCNK3, KCNK6, KCNN1, KCNQ3, KCNQ5, KCTD11, KCTD5, KDM4C, KDM4D, KDM7A, KIAA0040, KIAA0513, KIF5B, KIRREL2, KISS1R, KLC2, KLF11, KLF15, KLF8, KLHL13, KLHL18, KLHL24, KLHL3, KLK1, KMT2E, KNDC1, KRABD4, KREMEN2, KRT14, KRT15, KRT16, KRT19, KRT5, KRT6A, KRT79, KRT81, KRT86, KRTAP2-3, L1CAM, L3MBTL3, LAIR1, LAMA5, LAPTM5, LARP1B, LBP, LCK, LDB1, LDHA, LEMD1, LGALS3, LGALS8, LGI3, LHX9, LIMD1, LIMK1, LIN52, LINGO3, LMBRD2, LMLN, LMNTD2, LMO4, LNPK, LOC102724159, LOX, LPAR1, LPAR3, LPAR5, LPIN2, LRCH1, LRFN4, LRG1, LRIG3, LRP1, LRP6, LRRC10B, LRRC14, LRRC3, LRRC69, LRRC75A, LRRC75B, LRRC8B, LRRFIP1, LSM10, LSM2, LSP1, LYPD3, LYRM4, LZTS2, MAB21L3, MACC1, MADCAM1, MAF, MAGEB3, MAGEE1, MAMLD1, MAN1C1, MANEA, MAP3K8, MAP6, MAPK11, MAPK3, MAPK7, MAPKAP1, MAPRE1, MAPRE2, MARS1, MAST1, MATK, MCHR1, MCTP1, MCUR1, MDGA1, MDN1, MEAF6, MECOM, MED12L, MEST, METAP1D, MFAP3L, MFN1, MFNG, MGAT3, MICALL1, MICALL2, MIEF1, MIF4GD, MIPOL1, MKNK2, MMACHC, MMP1, MMP12, MMP16, MMP23B, MMP25, MMP3, MN1, MOB3A, MON1A, MPC1, MPP7, MPV17L2, MPZL2, MRGPRX3, MROH6, MRPL28, MRPL52, MRPS10, MRPS18A, MRPS24, MSANTD4, MST1R, MSTO1, MT1F, MT1X, MTERF2, MTFR1, MTFR1L, MTMR11, MTMR2, MTOR, MUC1, MUC12, MUC4, MVP, MX2, MXI1, MXRA5, MYBPC2, MYCL, MYCN, MYG1, MYH3, MYO1E, MYO1G, MYO3B, MYO5B, MYO7A, MYOD1, MYOF, MYOZ2, MYPN, MYRF, MZF1, N4BP3, NAA60, NAA80, NAAA, NAB2, NABP1, NACC2, NANOS1, NAP1L2, NAPG, NAPRT, NAT16, NAT9, NATD1, NAV1, NAV3, NBEAL2, NBPF20, NCAM1, NCBP2, NDNF, NDOR1, NDRG1, NDUFV3, NEBL, NECAP1, NEGR1, NEIL1, NEU3, NEXN, NF2, NFATC4, NFE2, NFIL3, NFKBIB, NGEF, NGRN, NKAIN1, NKX1-2, NKX2-5, NKX6-1, NLGN2, NLRC5, NLRP2, NMD3, NME9, NMT1, NOD2, NOG, NOL3, NOL6, NOPCHAP1, NOVA2, NPAS2, NPLOC4, NPTXR, NR1D2, NR3C1, NR5A1, NRCAM, NRG4, NRXN2, NTAQ1, NTN1, NTN3, NTNG1, NTNG2, NUDT14, NUDT16, NUDT16L1, NUDT3, NUDT4, NUMBL, NUP50, NXPE2, NXPE3, NXPH4, NXT1, NYAP1, OASL, OBP2A, OBSCN, OBSL1, ODC1, OGA, OLFM1, OLFML2B, OLIG1, OLR1, OPCML, OPRL1, OR2F1, OR2T33, OR2W3, OR52E2, ORAI3, ORM1, OSBPL5, OSCAR, OSGIN2, OSTM1, OTUD6B, OTULINL, P2RX1, P2RY11, P2RY2, P4HA2, PACC1, PAEP, PAG1, PAK1IP1, PAK3, PALM, PALM3, PAN2, PAQR7, PARP8, PAXBP1, PCBP3, PCDH9, PCDHGB3, PCDHGC3, PCOLCE2, PCSK4, PCSK7, PCSK9, PCYT1B, PCYT2, PDCD2, PDCD2L, PDCD4, PDE10A, PDE2A, PDGFB, PDGFD, PDGFRB, PDK1, PDK3, PDRG1, PDZD4, PDZK1IP1, PEAK3, PEF1, PER1, PER3, PEX11A, PFDN2, PFKFB4, PGBD1, PGF, PGK1, PGM1, PHF21A, PHLPP2, PHOSPHO1, PHPT1, PHYKPL, PIAS2, PIGU, PIK3AP1, PIK3C3, PISD, PITHD1, PITPNM3, PKDCC, PKNOX2, PLA2G4A, PLA2G4D, PLAAT4, PLAU, PLAUR, PLCG2, PLD1, PLD2, PLEKHA3, PLEKHA7, PLEKHG4B, PLEKHG5, PLIN2, PLK3, PLLP, PLOD2, PLPBP, PLPP4, PLPP7, PLPPR1, PLPPR3, PLS1, PLXNA2, PLXNA3, PLXNB3, PMAIP1, PMM2, PNCK, PNMA2, PNPLA7, PNRC1, PODNL1, PODXL2, POFUT3, POGLUT2, POLI, POLR2L, POLR3E, POLR3H, POMGNT2, POMK, POP5, PPAN, PPFIA4, PPFIBP1, PPIL1, PPL, PPM1B, PPP1R3C, PPP1R3E, PPP2R2C, PPRC1, PQBP1, PRCD, PRDM5, PRDM8, PREB, PRELID2, PRELID3A, PRIMA1, PRKAB1, PRKCZ, PRMT2IP, PROCA1, PROS1, PROX1, PRPF38A, PRPH, PRR15, PRRX1, PRSS23, PRSS35, PRSS36, PRSS53, PRSS8, PRTN3, PRUNE2, PRX, PSAT1, PSG6, PSMG1, PTGIR, PTH1R, PTHLH, PTK6, PTP4A3, PTPRB, PTPRN, PTPRN2, PTRH1, PTTG1IP, PTX3, PUF60, PUS3, PXMP2, PXYLP1, PYCR1, PYGB, QDPR, QRSL1, R3HCC1, RAB20, RAB3A, RAB6B, RAB8B, RABL6, RAC2, RALGDS, RAMP3, RAP1GAP, RAPGEF4, RAPH1, RARA, RARRES2, RASGRP1, RASSF10, RASSF2, RBBP8, RBKS, RBMXL1, RBPJ, RCAN2, RCOR2, RDH10, REC8, REEP6, REP15, RFX3, RFX8, RHBDD3, RHOB, RHOBTB2, RHOU, RIBC2, RIGI, RIOX1, RITA1, RLIG1, RNASET2, RNF122, RNF157, RNF227, RNFT2, ROR1, RORA, RORC, RP1L1, RPH3AL, RPRML, RPS19BP1, RRAD, RRAGD, RRP12, RRP7A, RRS1, RSAD1, RSAD2, RSPO2, RSRP1, RTCB, RTKN, RTL6, RTN4RL2, RTP4, RTRAF, RWDD1, RWDD4, RXRG, RYR1, S100A10, S100A3, S100P, S1PR4, SACK1F, SACS, SAMD11, SAMD12, SAMD5, SAMD9, SAMD9L, SARDH, SBK3, SCAP, SCARF1, SCD, SCRIB, SCUBE3, SDR16C5, SEC23B, SEC61G, SELENBP1, SELPLG, SEMA3C, SEMA3F, SEMA3G, SEMA4B, SEMA5B, SEPTIN4, SEPTIN5, SERINC3, SERPINA1, SERPINB1, SERPINB13, SERPINB7, SERPINF1, SERPINF2, SERPING1, SETBP1, SETMAR, SEZ6L2, SFXN2, SGCZ, SGK1, SGK3, SGSM2, SH2B2, SH2D3A, SH3BP2, SH3BP4, SH3RF3, SHANK1, SHANK3, SHB, SHC2, SHC3, SIM2, SINHCAF, SIPA1L2, SIRAL1, SLAMF9, SLC11A2, SLC12A8, SLC16A13, SLC16A7, SLC1A5, SLC20A1, SLC20A2, SLC23A2, SLC24A4, SLC25A19, SLC25A20, SLC25A32, SLC25A33, SLC25A36, SLC25A38, SLC26A2, SLC27A2, SLC27A3, SLC27A4, SLC29A3, SLC29A4, SLC2A1, SLC2A10, SLC2A13, SLC2A14, SLC2A3, SLC2A5, SLC35D4, SLC35E1, SLC35E4, SLC35F2, SLC35F3, SLC36A1, SLC38A12, SLC39A14, SLC39A3, SLC39A7, SLC3A2, SLC43A3, SLC44A3, SLC45A1, SLC45A4, SLC46A1, SLC48A1, SLC4A11, SLC4A3, SLC4A7, SLC52A2, SLC6A12, SLC6A5, SLC6A8, SLC7A2, SLC7A5, SLC8A1, SLC9A2, SLCO2A1, SLCO4A1, SLIT2, SMAD6, SMAD9, SMARCA1, SMARCD2, SMIM12, SMIM13, SMIM14, SMIM22, SMPDL3A, SMTN, SMYD2, SNAPC5, SNCAIP, SNED1, SNN, SNRK, SNRPA1, SNX10, SNX19, SOCS1, SOCS4, SORCS2, SOX7, SP6, SPAST, SPATA13, SPATA2, SPECC1L, SPHK1, SPICE1, SPMAP2, SPMIP6, SPN, SPNS2, SPOCK1, SPOUT1, SPRED3, SPRING1, SPRTN, SPRY1, SPRY2, SPRY3, SPSB2, SPTBN2, SPTBN5, SPTLC3, SRMS, SRPK3, SRPRA, SRPX, SRRD, SRRM3, SSUH2, ST3GAL6, ST6GALNAC5, ST8SIA5, STAC2, STAT4, STAT6, STC1, STIMATE, STING1, STK39, STMN3, STRA6, STX1B, STXBP2, SULT1A1, SUMO3, SVIP, SVOP, SYDE1, SYDE2, SYNGR3, SYNJ1, SYNPO, SYSRN, SYT17, SYT7, SYTL1, SYTL2, TACR2, TAF3, TAF9B, TAFA2, TAFA3, TANGO2, TAP2, TASOR2, TASP1, TBC1D31, TBC1D8, TBC1D9B, TBCC, TBCCD1, TBL3, TBPL1, TBX2, TBXA2R, TCAF2, TCEA3, TCHP, TCIRG1, TCN2, TCP11L2, TCTN2, TDG, TEKTIP1, TENT5A, TEX29, TFF1, TFPI, TGFB1, TGFBI, TGM2, THAP7, THBD, THBS1, THEM6, THEMIS2, THOC5, TIGAR, TIGD5, TIMM8B, TINAGL1, TJP1, TLCD2, TLL1, TLR4, TM4SF19, TMC8, TMEM107, TMEM120B, TMEM138, TMEM145, TMEM161A, TMEM181, TMEM183A, TMEM184A, TMEM186, TMEM187, TMEM215, TMEM221, TMEM255A, TMEM45A, TMEM50B, TMEM51, TMEM59L, TMEM62, TMEM94, TMEM9B, TMPRSS11A, TMPRSS3, TMSB15B, TMT1B, TNFAIP3, TNFAIP6, TNFAIP8, TNFRSF12A, TNFRSF14, TNFRSF21, TNFRSF25, TNFRSF8, TNFSF10, TNFSF11, TNFSF12, TNFSF13, TNFSF14, TNFSF15, TNIK, TNNT1, TNS1, TNS2, TNS4, TNXB, TOMM40L, TP53AIP1, TPBGL, TPMT, TPP1, TPRG1, TRADD, TRAF2, TRAF3, TRAF3IP2, TRAM1L1, TRAPPC10, TRAPPC3, TRAPPC3L, TRAPPC4, TREM1, TRIB2, TRIM35, TRIM46, TRIM52, TRIM58, TRIML2, TRMT2A, TRMT6, TRNAU1AP, TRNT1, TRPM3, TSEN15, TSEN2, TSLIG1, TSLIG3A, TSPAN13, TSPAN9, TSR2, TSSC4, TTC13, TTC27, TTC39A, TTC39C, TTC5, TTL, TTLL7, TTYH3, TUBB4A, TUBD1, TUBGCP2, TUSC2, TVP23C, TXK, TXNIP, TYW2, TYW3, UACA, UAP1L1, UBALD1, UBASH3A, UBE2D4, UBE2G2, UBE2J2, UBP1, UGP2, ULBP3, UNC13A, UNC13D, UPK1A, UPRT, UQCC2, URB1, USB1, USP18, USP45, VAMP4, VASH1, VDR, VEGFA, VENTX, VIM, VIPR1, VKORC1, VLDLR, VNN1, VPS13C, VPS18, VRK2, VSIG1, VWA1, VWA5A, WBP2NL, WDR4, WDR54, WDR5B, WDR62, WDR77, WDR82, WFDC10B, WFDC2, WFDC3, WFIKKN1, WNK4, WNT10A, WNT10B, WNT11, WNT6, XAF1, XK, XKR9, XPNPEP1, XPO5, YARS1, YEATS2, YPEL3, YWHAH, ZBED3, ZBTB41, ZBTB7C, ZC3HAV1, ZDBF2, ZEB2, ZFAND4, ZFC3H1, ZFP36, ZHX1, ZMAT3, ZMAT4, ZMYND15, ZMYND8, ZNF142, ZNF174, ZNF239, ZNF292, ZNF30, ZNF346, ZNF35, ZNF350, ZNF365, ZNF385A, ZNF395, ZNF467, ZNF485, ZNF497, ZNF514, ZNF525, ZNF528, ZNF562, ZNF567, ZNF593, ZNF597, ZNF607, ZNF618, ZNF620, ZNF649, ZNF688, ZNF696, ZNF707, ZNF724, ZNF726, ZNF771, ZNF778, ZNF81, ZNF850, ZNRD2, ZNRF3, ZP1, ZSCAN16, ZSCAN32, ZSWIM5

Column: 41467_2021_27944_MOESM4_ESM.xlsx-HIF-Dependent-Hypoxia-upregulat-Unnamed_1
Caption: TRIM28 and DNA-PK in HIF target gene transcription, we performed RNA sequencing (RNA-seq) in SUM**1**  Supplementary Dataset 1
Genes (1708): AAR2, AARS1, ABCA1, ABCA5, ABCA7, ABCB1, ABCB6, ABCF1, ABCG2, ABHD2, ABHD5, ABLIM2, ACADS, ACADVL, ACAP1, ACOD1, ACOT11, ACOX2, ACP3, ACP5, ACTN2, ACTR3C, ACVR1C, ADAM12, ADAM8, ADAMTS15, ADAMTS2, ADAMTSL4, ADAP1, ADAT1, ADAT2, ADCK1, ADCYAP1R1, ADD3, ADGRA1, ADGRA2, ADGRF1, ADGRG4, ADGRV1, ADHFE1, ADM, ADO, ADSS1, AEBP1, AFAP1L1, AFP, AGAP2, AGO2, AGT, AGXT, AHNAK, AHRR, AIF1L, AIM2, AJAP1, AJM1, AKR1C2, ALCAM, ALDH1A1, ALDH1B1, ALDH8A1, ALDOA, ALDOC, ALG3, ALKBH2, ALKBH6, ALPP, AMER1, AMIGO2, AMMECR1, AMOTL2, AMPD3, ANAPC13, ANAPC7, ANG, ANGPT1, ANGPTL4, ANGPTL6, ANKRA2, ANKRD13B, ANKRD18A, ANKRD37, ANKRD40, ANKRD54, ANKZF1, ANPEP, ANTKMT, ANXA2, AOPEP, AP1B1, AP1G2, AP1S3, AP5B1, AP5M1, AP5S1, APAF1, APBB3, APEX2, APH1B, APLN, APLP1, ARAP2, ARC, AREG, ARHGAP9, ARHGDIA, ARHGEF25, ARHGEF37, ARHGEF4, ARHGEF6, ARID3A, ARID5A, ARK2C, ARMCX4, ARPP19, ARRDC2, ARRDC3, ARTN, ASF1A, ASL, ASTE1, ATF3, ATF7IP2, ATG101, ATG4A, ATOH8, ATP13A3, ATP2B3, ATP6V1C2, ATP8B3, ATRNL1, AVIL, B3GALNT1, B3GALT1, B3GALT4, B3GALT6, B3GNT2, B3GNT4, B4GALT2, B9D2, BAG2, BAIAP3, BAK1, BARX2, BBS2, BCAR1, BCKDK, BCL2L12, BCL6, BCL9, BDNF, BEAN1, BEST1, BEST3, BEX1, BHLHE40, BHLHE41, BICD2, BIK, BIRC7, BLACAT1, BLTP3A, BMP2, BMPR1B, BNIP1, BNIP3, BNIP3L, BOK, BOP1, BORCS5, BPGM, BRSK2, BTF3L4, BTG3, BUD13, BYSL, C10orf90, C11orf96, C1QL1, C1QL4, C1QTNF1, C1QTNF6, C1R, C1S, C1orf216, C2CD2L, C2CD3, C2CD4C, C3orf18, C4A, C4B, C5AR1, C5AR2, C6orf136, C8orf58, CA12, CA2, CA9, CABLES1, CACNA1B, CACNA1G, CACNG7, CACNG8, CAD, CALHM2, CALHM3, CAMK1D, CAPG, CARD14, CARHSP1, CARNS1, CASKIN1, CASKIN2, CASP14, CAV1, CAVIN3, CBX6, CC2D2A, CCAR2, CCDC102A, CCDC116, CCDC169, CCDC33, CCDC71, CCDC97, CCL24, CCL5, CCM2L, CCN3, CCNA1, CCNC, CCND1, CCNG2, CCNYL1, CCR10, CCSAP, CD22, CD3D, CD55, CD59, CDA, CDC37L1, CDH10, CDH18, CDH3, CDH6, CDK15, CDK5R1, CDK5R2, CDKN1C, CDR2, CDRT4, CEACAM1, CECR2, CENPB, CENPX, CEP112, CEP78, CERS1, CFAP96, CFB, CFD, CGRRF1, CH25H, CHAC1, CHD7, CHI3L2, CHMP2B, CHMP6, CHRM4, CHRNA9, CHST1, CHST15, CHST6, CHSY3, CIB2, CIC, CIMAP1B, CITED2, CITED4, CKB, CLCA2, CLCN5, CLCNKA, CLDN7, CLEC17A, CLEC1A, CLEC2B, CLIC2, CLIC3, CLK1, CLK4, CLN3, CLPB, CMIP, CMTM6, CNDP2, CNFN, CNKSR1, CNN3, CNOT8, CNRIP1, CNTNAP1, COA7, COBLL1, COL11A1, COL27A1, COL9A3, COLEC12, COMMD5, COQ3, COQ8B, COTL1, COX6B2, COXFA4L2, CP, CPLX1, CPNE5, CPPED1, CPT1C, CPXM1, CPZ, CRABP2, CRACR2B, CRAT, CRB2, CREM, CRISPLD1, CRLF1, CRLF2, CRMP1, CROT, CRYBG3, CSF1R, CSMD1, CSPG4, CSTF2T, CTBS, CTH, CTPS1, CTSC, CTSF, CTSK, CTSO, CUL4B, CXCL1, CYB5D2, CYB5R2, CYB5R4, CYB5R5, CYP19A1, CYP1A1, CYP21A2, CYP24A1, CYP27B1, CYP27C1, CYP2U1, CYP46A1, CYRIB, CYTH4, CYTIP, DCAF4, DCLK2, DCTN5, DCUN1D1, DCXR, DDIT4, DDR1, DDX41, DDX5, DDX60, DENND4C, DENND5B, DEPP1, DEXI, DFFB, DHDDS, DHX40, DHX58, DIPK2A, DKK1, DLG4, DLL1, DMBX1, DMRT1, DMTF1, DMTN, DNAH2, DNAJB11, DNAJC10, DNAJC12, DNAJC22, DOCK10, DOCK7, DOCK8, DOK3, DOK4, DOK5, DOK7, DOLK, DOLPP1, DONSON, DPF3, DPH3, DPH5, DPP4, DPT, DPYSL2, DRC9, DTNA, DTX3, DTX4, DUOX2, DUOXA2, DUSP9, DYNC1LI1, DYNC2I1, DYSF, E2F5, EBI3, EDEM3, EDNRB, EEF1AKMT3, EEF1E1, EEF2KMT, EFEMP1, EFNA1, EFNA2, EFNA3, EFNB3, EFR3A, EGFR, EGLN1, EGLN3, EGR1, EGR3, EIF1B, EIF2B2, EIF3J, EIF5, EIF5A2, EIF6, ELANE, ELAVL2, ELL2, ELMO2, ELOVL4, EML5, ENDOD1, ENO1, ENO3, ENTPD2, ENTPD7, ENTPD8, EPO, EPOR, EPS8, ERCC2, EREG, ERG, ERO1A, ERRFI1, EVL, EXOC3L1, EXOC3L4, EXOSC1, EXOSC4, EXPH5, EXTL2, EXTL3, EYA1, EYA4, F10, F11R, F8, FAAH, FAAP100, FABP3, FAH, FAIM2, FAM13A, FAM149A, FAM162A, FAM167A, FAM167B, FAM168B, FAM193B, FAM219A, FAM241B, FAM3A, FAM43A, FAM76A, FAM86B1, FAM86B2, FAM91A1, FAM9A, FAM9B, FARS2, FBRSL1, FBXL16, FBXL22, FBXL6, FBXL8, FBXO2, FBXO30, FBXO39, FCGR2A, FCGR2B, FCRLA, FCRLB, FDCSP, FEM1A, FEM1C, FGD5, FGFBP2, FGFR3, FIBCD1, FICD, FITM2, FJX1, FLRT1, FLT4, FNBP1, FNDC11, FNDC4, FOS, FOSL2, FOXA2, FOXC1, FOXC2, FOXK2, FOXN3, FOXO1, FOXO6, FOXQ1, FPGS, FRAT2, FSIP2, FTSJ3, GABRE, GAL3ST2, GAL3ST4, GALNT16, GALNT7, GAREM1, GARIN1A, GAS1, GAS2L2, GATA3, GBE1, GBP4, GCAT, GCHFR, GCOM1, GDA, GDAP1, GDF11, GDF15, GDPD5, GDPGP1, GET4, GFER, GFI1, GFOD2, GFUS, GHR, GHRHR, GIPC1, GJA3, GJB2, GK, GLIS1, GLRA3, GLRX, GM2A, GMPPB, GNA15, GNB1L, GNG12, GNRH1, GOLGA7B, GORASP2, GOT1, GPAM, GPAT3, GPC6, GPD1L, GPER1, GPI, GPM6B, GPR146, GPR153, GPR162, GPR3, GPR85, GPRC5C, GPS1, GPSM3, GRB10, GRIN2D, GRN, GSDMC, GSKIP, GTF2F2, GTF2IRD2B, GULP1, GYS1, GZF1, H2AC11, H2BC21, H2BC26, H2BC5, H3C10, H4C9, HACD2, HARBI1, HAS2, HAS3, HAUS6, HBA1, HBP1, HCAR2, HCAR3, HCK, HCN2, HEATR9, HECW1, HERC3, HERC5, HERC6, HES6, HGH1, HHIPL2, HID1, HILPDA, HK2, HKDC1, HLF, HMGN5, HMOX2, HOXA1, HOXA13, HOXB3, HOXB4, HOXB9, HOXC13, HPN, HPS3, HR, HRH2, HS3ST1, HS6ST3, HSBP1L1, HSD17B1, HSD17B10, HSD3B7, HSF2, HSPA1A, HSPA4L, HSPB1, HTR3A, HTR7, HYAL1, HYKK, HYOU1, ICA1L, ICAM1, ICAM4, ICAM5, ICMT, ID1, ID2, ID3, IDS, IDUA, IFFO1, IFI44, IFIT1, IFIT2, IFIT3, IFITM1, IFITM2, IFNE, IFNL1, IFRD2, IFT81, IGFBP3, IGFBP4, IGFBP6, IGIP, IL16, IL17RD, IL17RE, IL1B, IL24, IL2RG, IL31RA, IL4I1, IMPA1, IMPACT, INHA, INSIG1, INSIG2, IP6K3, IPMK, IPO13, IQGAP3, IQSEC2, IQSEC3, IRAK1BP1, IRF9, IRX1, ISG15, ISG20, ISL2, ISM1, ISM2, ISYNA1, ITGAX, ITGB2, ITIH4, ITPA, ITPK1, IWS1, IZUMO4, JAGN1, JDP2, JPH1, KAT14, KAT6B, KBTBD8, KCNE4, KCNG1, KCNJ15, KCNJ2, KCNK15, KCNK3, KCNK6, KCNN1, KCNQ3, KCNQ5, KCTD11, KCTD5, KDM4C, KDM4D, KDM7A, KIAA0040, KIAA0513, KIF5B, KIRREL2, KISS1R, KLC2, KLF11, KLF15, KLF8, KLHL13, KLHL18, KLHL24, KLHL3, KLK1, KMT2E, KNDC1, KRABD4, KREMEN2, KRT14, KRT15, KRT16, KRT19, KRT5, KRT6A, KRT79, KRT81, KRT86, KRTAP2-3, L1CAM, L3MBTL3, LAIR1, LAMA5, LAPTM5, LARP1B, LBP, LCK, LDB1, LDHA, LEMD1, LGALS3, LGALS8, LGI3, LHX9, LIMD1, LIMK1, LIN52, LINGO3, LMBRD2, LMLN, LMNTD2, LMO4, LNPK, LOX, LPAR1, LPAR3, LPAR5, LPIN2, LRCH1, LRFN4, LRG1, LRIG3, LRP1, LRP6, LRRC10B, LRRC14, LRRC3, LRRC69, LRRC75A, LRRC75B, LRRC8B, LRRFIP1, LSM10, LSM2, LSP1, LYPD3, LYRM4, LZTS2, MAB21L3, MACC1, MADCAM1, MAF, MAGEB3, MAGEE1, MAMLD1, MAN1C1, MANEA, MAP3K8, MAP6, MAPK11, MAPK3, MAPK7, MAPKAP1, MAPRE1, MAPRE2, MARS1, MAST1, MATK, MCHR1, MCTP1, MCUR1, MDGA1, MDN1, MEAF6, MECOM, MED12L, MEST, METAP1D, MFAP3L, MFN1, MFNG, MGAT3, MICALL1, MICALL2, MIEF1, MIF4GD, MIPOL1, MKNK2, MMACHC, MMP1, MMP12, MMP16, MMP23B, MMP25, MMP3, MN1, MOB3A, MON1A, MPC1, MPP7, MPV17L2, MPZL2, MRGPRX3, MROH6, MRPL28, MRPL52, MRPS10, MRPS18A, MRPS24, MSANTD4, MST1R, MSTO1, MT1F, MT1X, MTERF2, MTFR1, MTFR1L, MTMR11, MTMR2, MTOR, MUC1, MUC12, MUC4, MVP, MX2, MXI1, MXRA5, MYBPC2, MYCL, MYCN, MYG1, MYH3, MYO1E, MYO1G, MYO3B, MYO5B, MYO7A, MYOD1, MYOF, MYOZ2, MYPN, MYRF, MZF1, N4BP3, NAA60, NAA80, NAAA, NAB2, NABP1, NACC2, NANOS1, NAP1L2, NAPG, NAPRT, NAT16, NAT9, NATD1, NAV1, NAV3, NBEAL2, NBPF20, NCAM1, NCBP2, NDNF, NDOR1, NDRG1, NDUFV3, NEBL, NECAP1, NEGR1, NEIL1, NEU3, NEXN, NF2, NFATC4, NFE2, NFIL3, NFKBIB, NGEF, NGRN, NKAIN1, NKX1-2, NKX2-5, NKX6-1, NLGN2, NLRC5, NLRP2, NMD3, NME9, NMT1, NOD2, NOG, NOL6, NOPCHAP1, NOVA2, NPAS2, NPLOC4, NPTXR, NR1D2, NR3C1, NR5A1, NRCAM, NRG4, NRXN2, NTAQ1, NTN1, NTN3, NTNG1, NTNG2, NUDT14, NUDT16, NUDT16L1, NUDT3, NUDT4, NUMBL, NUP50, NXPE2, NXPE3, NXPH4, NXT1, NYAP1, OASL, OBP2A, OBSCN, OBSL1, ODC1, OGA, OLFM1, OLFML2B, OLIG1, OLR1, OPCML, OPRL1, OR2F1, OR2T33, OR2W3, OR52E2, ORAI1, ORAI3, ORM1, OSBPL5, OSCAR, OSGIN2, OSTM1, OTUD6B, OTULINL, P2RX1, P2RY11, P2RY2, P4HA2, PACC1, PAEP, PAG1, PAK1IP1, PAK3, PALM, PALM3, PAN2, PAQR7, PARP8, PAXBP1, PCBP3, PCDH9, PCDHGB3, PCDHGC3, PCOLCE2, PCSK4, PCSK7, PCSK9, PCYT1B, PCYT2, PDCD2, PDCD2L, PDCD4, PDE10A, PDE2A, PDGFB, PDGFD, PDGFRB, PDK1, PDK3, PDRG1, PDZD4, PDZK1IP1, PEAK3, PEF1, PER3, PEX11A, PFDN2, PFKFB4, PGBD1, PGF, PGK1, PGM1, PHF21A, PHLPP2, PHOSPHO1, PHPT1, PHYKPL, PIAS2, PIGU, PIK3AP1, PIK3C3, PISD, PITHD1, PITPNM3, PKDCC, PKNOX2, PLA2G4A, PLA2G4D, PLAAT4, PLAU, PLAUR, PLCG2, PLD1, PLD2, PLEKHA3, PLEKHA7, PLEKHG4B, PLEKHG5, PLIN2, PLK3, PLLP, PLOD2, PLPBP, PLPP4, PLPP7, PLPPR1, PLPPR3, PLS1, PLXNA2, PLXNA3, PLXNB3, PMAIP1, PMM2, PNCK, PNMA2, PNPLA7, PNRC1, PODNL1, PODXL2, POFUT3, POGLUT2, POLI, POLR2L, POLR3E, POLR3H, POMGNT2, POMK, POP5, PPAN, PPFIA4, PPFIBP1, PPIL1, PPL, PPM1B, PPP1R3C, PPP1R3E, PPP2R2C, PPRC1, PQBP1, PRCD, PRDM5, PRDM8, PREB, PRELID2, PRELID3A, PRIMA1, PRKAB1, PRKCZ, PRMT2IP, PROCA1, PROS1, PROX1, PRPF38A, PRPH, PRR15, PRRX1, PRSS23, PRSS35, PRSS36, PRSS53, PRSS8, PRTN3, PRUNE2, PRX, PSAT1, PSG6, PSMG1, PTGIR, PTH1R, PTHLH, PTK6, PTP4A3, PTPRB, PTPRN, PTPRN2, PTRH1, PTTG1IP, PTX3, PUF60, PUS3, PXMP2, PXYLP1, PYCR1, PYGB, QDPR, QRSL1, R3HCC1, RAB20, RAB3A, RAB6B, RAB8B, RABL6, RAC2, RALGDS, RAMP3, RAP1GAP, RAPGEF4, RAPH1, RARA, RARRES2, RASGRP1, RASSF10, RASSF2, RBBP8, RBKS, RBMXL1, RBPJ, RCAN2, RCOR2, RDH10, REC8, REEP6, REP15, RFX3, RFX8, RHBDD3, RHOB, RHOBTB2, RHOU, RIBC2, RIGI, RIOX1, RITA1, RLIG1, RNASET2, RNF122, RNF157, RNF227, RNFT2, ROR1, RORA, RORC, RP1L1, RPH3AL, RPRML, RPS19BP1, RRAD, RRAGD, RRP12, RRP7A, RRS1, RSAD1, RSAD2, RSPO2, RSRP1, RTCB, RTKN, RTL6, RTN4RL2, RTP4, RTRAF, RWDD1, RWDD4, RXRG, RYR1, S100A10, S100A3, S100P, S1PR4, SACK1F, SACS, SAMD11, SAMD12, SAMD5, SAMD9, SAMD9L, SARDH, SBK3, SCAP, SCARF1, SCD, SCRIB, SCUBE3, SDR16C5, SEC23B, SEC61G, SELENBP1, SELPLG, SEMA3C, SEMA3F, SEMA3G, SEMA4B, SEMA5B, SERINC3, SERPINA1, SERPINB1, SERPINB13, SERPINB7, SERPINF1, SERPINF2, SERPING1, SETBP1, SETMAR, SEZ6L2, SFXN2, SGCZ, SGK1, SGK3, SGSM2, SH2B2, SH2D3A, SH3BP2, SH3BP4, SH3RF3, SHANK1, SHANK3, SHB, SHC2, SHC3, SIM2, SINHCAF, SIPA1L2, SIRAL1, SLAMF9, SLC11A2, SLC12A8, SLC16A13, SLC16A7, SLC1A5, SLC20A1, SLC20A2, SLC23A2, SLC24A4, SLC25A19, SLC25A20, SLC25A32, SLC25A33, SLC25A36, SLC25A38, SLC26A2, SLC27A2, SLC27A3, SLC27A4, SLC29A3, SLC29A4, SLC2A1, SLC2A10, SLC2A13, SLC2A14, SLC2A3, SLC2A5, SLC35D4, SLC35E1, SLC35E4, SLC35F2, SLC35F3, SLC36A1, SLC38A12, SLC39A14, SLC39A3, SLC39A7, SLC3A2, SLC43A3, SLC44A3, SLC45A1, SLC45A4, SLC46A1, SLC48A1, SLC4A11, SLC4A3, SLC4A7, SLC52A2, SLC6A12, SLC6A5, SLC6A8, SLC7A2, SLC7A5, SLC8A1, SLC9A2, SLCO2A1, SLCO4A1, SLIT2, SMAD6, SMAD9, SMARCA1, SMARCD2, SMIM12, SMIM13, SMIM14, SMIM22, SMPDL3A, SMTN, SMYD2, SNAPC5, SNCAIP, SNED1, SNN, SNRK, SNRPA1, SNX10, SNX19, SOCS1, SOCS4, SORCS2, SOX7, SP6, SPAST, SPATA13, SPATA2, SPECC1L, SPHK1, SPICE1, SPMAP2, SPMIP6, SPN, SPOCK1, SPOUT1, SPRED3, SPRING1, SPRTN, SPRY1, SPRY2, SPRY3, SPSB2, SPTBN2, SPTBN5, SPTLC3, SRMS, SRPK3, SRPRA, SRPX, SRRD, SRRM3, SSUH2, ST3GAL6, ST6GALNAC5, ST8SIA5, STAC2, STAT4, STAT6, STC1, STIMATE, STING1, STK39, STMN3, STRA6, STX1B, STXBP2, SULT1A1, SUMO3, SVIP, SVOP, SYDE1, SYDE2, SYNGR3, SYNJ1, SYNPO, SYSRN, SYT17, SYT7, SYTL1, SYTL2, TACR2, TAF3, TAF9B, TAFA2, TAFA3, TANGO2, TAP2, TASOR2, TASP1, TBC1D31, TBC1D8, TBC1D9B, TBCC, TBCCD1, TBL3, TBPL1, TBX2, TBXA2R, TCAF2, TCEA3, TCHP, TCIRG1, TCN2, TCP11L2, TCTN2, TDG, TEKTIP1, TENT5A, TEX29, TFF1, TFPI, TGFB1, TGFBI, TGM2, THAP7, THBD, THBS1, THEM6, THEMIS2, THOC5, TIGAR, TIGD5, TIMM8B, TINAGL1, TJP1, TLCD2, TLL1, TLR4, TM4SF19, TMC8, TMEM107, TMEM120B, TMEM138, TMEM145, TMEM161A, TMEM181, TMEM183A, TMEM184A, TMEM186, TMEM187, TMEM215, TMEM221, TMEM255A, TMEM45A, TMEM50B, TMEM51, TMEM62, TMEM94, TMEM9B, TMPRSS11A, TMPRSS3, TMSB15B, TMT1B, TNFAIP3, TNFAIP6, TNFAIP8, TNFRSF12A, TNFRSF14, TNFRSF21, TNFRSF25, TNFRSF8, TNFSF10, TNFSF11, TNFSF12, TNFSF13, TNFSF14, TNFSF15, TNIK, TNNT1, TNS1, TNS2, TNS4, TNXB, TOMM40L, TP53AIP1, TPBGL, TPMT, TPP1, TPRG1, TRADD, TRAF2, TRAF3, TRAF3IP2, TRAM1L1, TRAPPC10, TRAPPC3, TRAPPC3L, TRAPPC4, TREM1, TRIB2, TRIM35, TRIM46, TRIM52, TRIM58, TRIML2, TRMT2A, TRMT6, TRNAU1AP, TRNT1, TRPM3, TSEN15, TSEN2, TSLIG1, TSLIG3A, TSPAN13, TSPAN9, TSR2, TSSC4, TTC13, TTC27, TTC39A, TTC39C, TTC5, TTL, TTLL7, TTYH3, TUBB4A, TUBD1, TUBGCP2, TUSC2, TVP23C, TXK, TXNIP, TYW2, TYW3, UACA, UAP1L1, UBALD1, UBASH3A, UBE2D4, UBE2G2, UBE2J2, UBP1, UGP2, ULBP3, UNC13A, UNC13D, UPK1A, UPRT, UQCC2, URB1, USB1, USP18, USP45, VAMP4, VASH1, VDR, VEGFA, VENTX, VIM, VIPR1, VKORC1, VLDLR, VNN1, VPS13C, VPS18, VRK2, VSIG1, VWA1, VWA5A, WBP2NL, WDR4, WDR54, WDR5B, WDR62, WDR77, WDR82, WFDC10B, WFDC2, WFDC3, WFIKKN1, WNK4, WNT10A, WNT10B, WNT11, WNT6, XAF1, XK, XKR9, XPNPEP1, XPO5, YARS1, YEATS2, YPEL3, YWHAH, ZBED3, ZBTB41, ZBTB7C, ZC3HAV1, ZDBF2, ZEB2, ZFAND4, ZFC3H1, ZFP36, ZHX1, ZMAT3, ZMAT4, ZMYND15, ZMYND8, ZNF142, ZNF174, ZNF239, ZNF292, ZNF30, ZNF346, ZNF35, ZNF350, ZNF365, ZNF385A, ZNF395, ZNF467, ZNF485, ZNF497, ZNF514, ZNF525, ZNF528, ZNF562, ZNF567, ZNF593, ZNF597, ZNF607, ZNF618, ZNF620, ZNF649, ZNF688, ZNF696, ZNF707, ZNF724, ZNF726, ZNF771, ZNF778, ZNF81, ZNF850, ZNRD2, ZNRF3, ZP1, ZSCAN16, ZSCAN32, ZSWIM5

Column: 41467_2021_27944_MOESM1_ESM.docx-1-Gene
Caption: DNA-PKcs, and HIF-1α was also observed in SUM159 human breast cancer cells (Supplementary Fig. **1A**)  Supplementary Information
Genes (9): ANGPTL4, CA9, LDHA, LOX, PDK1, PGK1, PKM, SLC2A3, VEGFA
